Gene lists read by software from the paper's tables and supplementary files (Rummagene). Names were converted to human gene symbols, whatever the organism studied; row order is not kept.

Genes (7): TOMM20, SATB2, EOMES, MAP2, BCL11B, RBFOX3, PAX6
Column: fmolb-07-578137.nxml--Antigen
Caption: diluted in blocking solution at the desired concentration overnight at 4°C (antibody list on **Table 1**)  Antibody listGFPPAX6PH3TBR2β-CATENINLAMININCTIP2SATB2MAP2NEUNPHALLOIDIN (ACTIN)TOM20

Paper: PMC7673377
